Source: Rummagene, which extracts columns of genes from supplementary tables. Genes are given as human symbols even where the study used another organism, and not in the table's order.

Genes (5): PPM1F, GYS1, SLC3A2, GAPDH, LRPPRC
Column: 41598_2025_85569_MOESM1_ESM.docx-0-Supplementary_Table_S1_The_primer_used_for_four_characteristic_DR-DEGs

Paper: PMC11711464
